Paper: PMC7574562
Gene lists read by software from the paper's tables and supplementary files (Rummagene). Names were converted to human gene symbols, whatever the organism studied; row order is not kept.

Column: 13148_2020_938_MOESM4_ESM.xlsx-Additional_file_4_Table_S3-Unnamed_3
Caption: fetal sex which could not be accounted for in the previous analyses. We identified 3,**4**  Additional file 4: Table S3. T21-specific DMRs common for uCG and 5hmCG data
Genes (33): AGPAT3, AIRE, BACE2, CFAP298-TCP10L, CLDN14, CLIC6, COL18A1, COL6A2, CYYR1, DNMT3L, DYRK1A, ERG, FAM3B, GART, HSF2BP, HUNK, ITGB2, KCNE1, KCNJ15, KCNJ6, NRIP1, PCBP3, PCNT, PDE9A, PDXK, RRP1B, RUNX1, SLC37A1, SLX9, SYNJ1, TRPM2, TSPEAR, WDR4
